Paper: PMC7140571
Source: Rummagene, which extracts columns of genes from supplementary tables. Genes are given as human symbols even where the study used another organism, and not in the table's order.

Column: 12974_2020_Article_1785.nxml--CVDs
Caption: multiple sclerosis [66], epilepsy [67], Alzheimer’s disease [68, 69], Huntington’s disease [70], Parkinson’s disease [7**1**]  Brief overview of the association between Toll-like receptors and cerebral vascular diseasesTLRsTLR2TLR3TLR4TLR7TLR8TLR9
Genes (6): TLR7 TLR3 TLR2 TLR8 TLR9 TLR4
